Paper: PMC9706170
Source: Rummagene, which extracts columns of genes from supplementary tables. Genes are given as human symbols even where the study used another organism, and not in the table's order.

Column: mmc1.pdf-0-Antibody
Caption: Multimedia component 1
Genes (6): FTH1, FTL, ACSL4, KRT7, GPX4, HLA-G

Column: mmc1.pdf-1-Antibody
Caption: Multimedia component 1
Genes (6): ACSL4, ARG1, GPX4, FTL, SLC7A11, FTH1
